Paper: PMC9379260
Gene lists read by software from the paper's tables and supplementary files (Rummagene). Names were converted to human gene symbols, whatever the organism studied; row order is not kept.

Column: Table_1.docx-0-Gene_Symbol
Caption: Next, the GEPIA2.0 database was used to download the top 100 LIAS-associated genes ( **Supplementary Table S1**)  Click here for additional data file
Genes (86): NUDT6 DZIP3 PACRGL LARS1 SLC30A9 RFC1 WDR48 DIS3L MAP2K5 MTNAP1 YTHDC1 MTMR10 DPH5 CBR4 THAP9 RAD17 PMPCB ZNF554 HEMK2 ZNF84 CRBN MRPS27 GFM2 ERCC8 RAB28 COPS4 ZNF23 ZFP2 CRYZL1 MAPDA LETMD1 OSGEPL1 MATR3 TAPT1 LARP7 TMEM128 SENP8 SEPSECS TRMO LYRM7 GPBP1 ANKRA2 MRFAP1L1 SMARCAD1 FAN1 USP30 ZNF555 MBLAC2 BLTP1 ZBED8L DCAF16 GNPDA2 PTCD2 ZNF721 GIN1 DNAJC27 ATG14 KCTD7 ABRAXAS1 ZBTB49 ZDHHC17 AASDH HELQ TATDN3 BOD1L1 GUF1 BRD8 UNC119B OCIAD1 TRIM23 PAIP2 KDM3B EZH1 SPATA7 COQ5 TMEM161B COX15 TMEM170A AGGF1 PPIL3 EIF4ENIF1 PEX12 KIAA0232 METAP1D ZCCHC4 MRFAP1
